Paper: PMC11282671
Gene lists read by software from the paper's tables and supplementary files (Rummagene). Names were converted to human gene symbols, whatever the organism studied; row order is not kept.

Column: 12872_2024_4065_MOESM2_ESM.xlsx-Tabelle1-Unnamed_2
Genes (30): ABCC9, ACTN2, AKAP9, CACNA1C, CACNA2D1, CASQ2, CAV3, DSC2, DSG2, DSP, FLNC, JPH2, KCNH2, KCNJ2, KCNQ1, LAMA4, LMNA, MYBPC3, MYH6, MYH7, NEXN, PKP2, PRKAG2, RBM20, RYR2, SCN5A, SNTA1, TMEM43, TTR, VCL
